Gene lists read by software from the paper's tables and supplementary files (Rummagene). Names were converted to human gene symbols, whatever the organism studied; row order is not kept.

Genes (217): AARS1, ABCF1, ACACA, ADAM12, ADM2, AEN, ALMS1, AMMECR1, ANKRD1, AP1S2, APOA2, ASCC3, ASNS, ATF4, ATN1, BAX, BAZ1B, BBS9, BDP1, BGN, BMPER, BNIP3, BRD4, C3, CAD, CALD1, CALU, CDKN1A, CEBPG, CENPE, CFAP96, CHAC1, CITED2, CKAP2, CKAP5, CLDN4, CLK1, COL12A1, COL1A1, COL6A3, COL8A1, COPS9, CREB5, CTH, DBN1, DCP2, DDB2, DDX23, DEK, DHCR7, DLK1, DST, DUSP8, ECT2, EDA2R, EIF2S2, EIF4EBP1, EIF4G3, ELOVL6, EOMES, EPM2AIP1, EPRS1, EPS15, FAM199X, FASN, FBN1, FDXR, FERMT2, FN1, FOXA2, FOXF1, FUT1, G0S2, GIGYF1, GMFB, GOLGA8A, GOLGA8B, GOLGB1, GPM6B, GPT2, H1-4, H2AC11, H2AC12, H2AC14, H2BC13, H2BC17, H2BC9, H3C11, H3C13, H3C2, H3C8, H4C13, H4C2, H4C5, H4C6, H4C8, HAPLN1, HAX1, HINT1, HMGB1, HMGCR, HNF4A, HNRNPR, IGF2R, IGFBP2, ILF3, INCENP, INHBE, INPP5D, INSIG1, INSIG2, ITGA11, ITGA8, KDM3A, KHDC4, KLHL15, KNSTRN, KPNA2, LAMC1, LCOR, LDHA, LUM, LYPLA1, MAP2K2, MEGF8, MEX3D, MVD, MYH9, MZT1, NARS1, NCAPH, NCOR2, NLGN4X, NNMT, NOL9, NUCKS1, NUFIP2, NXT2, OTX2, PCK2, PCNP, PFDN4, PGK1, PHF6, PLA2G3, PLEC, PLS3, PLVAP, PLXNB1, POLA1, POLR2A, PPM1G, PRDX4, PRPS1, PRRC2A, PRRX1, PSAT1, PSMA3, PSMA5, PSMD10, PSPH, QSER1, RANBP2, RBM41, RBX1, RC3H1, RERE, RLIM, RNF44, RPS27L, RRM2B, RSPO1, RSPO3, SAT1, SCD, SEM1, SEMA3C, SESN2, SETX, SLC5A12, SLC7A1, SLCO2A1, SNAPC4, SNRPG, SOX17, SOX21, SOX5, SPAG4, SPATA18, SQLE, SRP9, SSNA1, STC2, STK26, SUPT5H, TARS1, TCEAL8, TGFBI, TM9SF3, TMEM106B, TMEM167A, TNIP1, TOMM40, TP53INP1, TRAM1, TRIAP1, TRIM28, ULBP1, USP1, VPS13D, WDHD1, WNK1, WSB1, XPOT, XRCC5, ZMAT3, ZNF829
Column: Supplemental_Table_S13.xlsx-Supplemental_Table_S13-Unnamed_5

Genes (248): ABCB4, ACRBP, ADAR, ADGRG1, AHNAK, AKAP12, AKAP19, AKNA, ANXA3, APOL1, APOL2, APOL6, ARHGEF1, ASXL2, ATP5MJ, AURKB, BANK1, BATF2, BCL11A, BID, BIRC5, BST2, BUB1, C5AR1, CA1, CAMP, CAP1, CASP4, CCDC88B, CCL5, CCNB1, CCR7, CD247, CD28, CD300E, CD3G, CD79A, CD79B, CD83, CDC20, CDC25A, CDC34, CDCA2, CDCA5, CDCA8, CDK1, CDT1, CEACAM3, CENPF, CEP350, CEP55, CHD8, CHMP5, CLEC17A, CLIC3, CMTM5, CMTR1, COMMD6, COX6C, COX7A2, CREBBP, CRISP3, CTDSPL, CXCR4, CYTH4, DBI, DDX60, DDX60L, DHX58, DLGAP5, DOCK5, DRAP1, EGF, EIF1AX, ELOVL7, ESAM, ESPL1, ETNK1, FAM193B, FASTK, FBRS, FBXO6, FBXW5, FCER2, FCRL2, FCRL6, FCRLA, FLOT2, FRYL, GATA2, GBP1, GBP4, GMPR, GNG11, GRAP2, GUCY1B1, GZMB, GZMH, H2BC21, H3C10, HELZ2, HERC5, HERC6, HNRNPH1, HUWE1, IFI16, IFI35, IFIH1, IFIT1, IFIT1B, IFIT5, IL1B, IL1RN, IL2RB, IL7R, IRF7, IRF8, ISG20, ITGA2B, ITGB5, ITM2C, KEL, KIF11, KIF14, KIF15, KIF18B, KLF1, KLRD1, KLRF1, KNL1, LAMP3, LGALS3BP, LMF2, LTBP1, LTK, LYL1, MATK, MCM10, MCM4, MELK, MKI67, MMD, MPO, MPP1, MS4A1, MX2, MYL9, MZB1, NCR1, NEURL1, NFAM1, NFKB2, NFKBIA, NIBAN1, NIBAN3, NKG7, NMI, NMUR1, NT5C3A, NUSAP1, OAS2, OAS3, OASL, PARP12, PARP14, PDIA4, PEAR1, PGD, PGRMC1, PHF11, PIK3R6, PIM3, PLSCR1, PML, PNPT1, PRKAR2B, PRP4K, PRRC2C, PTAR1, PTGS1, PTGS2, PYHIN1, QPCT, RHBDF2, RHOT2, RIGI, ROCK1, RPL29, RPL37, RPS27, RRM2, S1PR5, SAMD9, SAMD9L, SBNO2, SCAF11, SEC11C, SELP, SEPTIN6, SERPING1, SH2D1B, SH2D2A, SH3BGRL2, SHISA5, SIGLEC1, SLC14A1, SLC45A3, SNRNP70, SORL1, SPATS2L, SPOCK2, SPON2, STAP1, STAT2, TBX21, TDRD7, TGFBR3, TK1, TLNRD1, TLR4, TLR8, TMEM160, TMEM40, TNF, TNFSF10, TOP2A, TOR1B, TPX2, TRAFD1, TRANK1, TREML1, TRIM21, TRIM5, TRIM58, TRIM69, TYK2, UBE2L6, UNC93B1, USP18, VPREB3, XRN1, YBX3, ZBP1, ZCCHC2, ZNF865, ZRSR2, ZWINT, ZZEF1
Column: Supplemental_Table_S13.xlsx-Supplemental_Table_S13-Unnamed_6

Genes (310): AATF, ABCC2, ABCC5, ABCD2, ABCG2, ADAMTS4, ADGB, ADGRF5, ADIPOR2, ADM, ADSS1, AFF1, AFF4, AK4, AKAP9, ANOS1, ANP32B, ANP32E, ARLN, ARMC3, ATF3, ATP1A2, ATP1A3, ATP1B3, AVPI1, BICDL1, BIN2, BIRC3, BTG2, CA10, CAMK4, CAMKV, CCDC34, CCDC85B, CCL20, CCL4, CCT3, CD2, CD34, CD46, CD74, CD86, CD9, CD93, CD99, CDK18, CDK2AP2, CEBPD, CEP170B, CFAP144, CFH, CFI, CHRND, CKS2, CLIC4, CLPTM1, CMYA5, COX7B, COXFA4, CSF1R, CSRNP1, CTPS2, CXCL10, CXCL3, CXCL5, CXCL8, CXCL9, CXorf38, CYCS, DDX3X, DEFA4, DGKI, DNAJA1, DOCK10, DPYSL3, DUSP1, DZIP3, EDF1, EEF1A2, EGLN1, EGLN3, EGR1, EIF2S3, EIF2S3B, EMB, EPB41L1, EPHA2, ERMN, ETS1, FA2H, FAM124A, FEZF2, FIS1, FKBP5, FOS, FOSL1, FOSL2, FPR1, FRMD4B, FYB1, GABRA1, GADD45B, GEMIN8, GGA2, GLTP, GORASP2, GPCPD1, GRIA3, GSG1, GUK1, GYPC, HAMP, HBEGF, HCLS1, HEPH, HES1, HES5, HEYL, HIPK2, HLA-DRA, HLA-E, HOPX, HOXB13, HPRT1, HR, HSP90AB1, HSPA6, HTATSF1, IARS1, ID3, IDE, IFI44, IFI6, IFIT3, IKZF1, IL1A, INHBA, ISL1, JOSD1, JUN, JUND, KDM4B, KDM5C, KDM6A, KIF5B, KLF10, KPRP, LAPTM5, LCN2, LDLRAP1, LPL, LRP2, LSR, MAFF, MAG, MAP1A, MAP3K19, MAP4, MAP6, MECOM, MGST1, MICU3, MIDN, MLC1, MMP8, MOG, MS4A3, MSMO1, MYL4, NAP1L3, NASP, NDRG1, NDUFB7, NEK7, NICOL1, NLRC5, NOTCH1, NR4A3, NTRK2, NUCLEOLIN, NUDT16, OFD1, OGN, ONECUT1, ONECUT2, ONECUT3, OPALIN, OSBP2, PCSK1N, PDZK1IP1, PECAM1, PFDN5, PI3, PIK3AP1, PKD2L1, PLAGL2, PLEKHB1, PLN, PLOD2, PLS1, PNPLA4, PODXL, PPFIA4, PPIA, PPIG, PPP1R14A, PPP1R16B, PRMT9, PRR7, PRXL2A, PTGES3, PUDP, QKI, RAB9A, RANBP6, RAP1GAP, RASD1, RASSF2, RGS16, RGS2, RHOB, RIMKLA, RIMS3, RLF, RNASE1, RPL10A, RPL19, RPL24, RPL27, RPL34, RPL35A, RPL41, RPLP0, RPLP1, RPS12, RPS14, RPS15, RPS16, RPS19, RPS21, RPS4X, RPS5, RPS7, SALL3, SART1, SCAMP1, SCRT1, SDF4, SDS, SELPLG, SEMA4C, SERPINA1, SERPINH1, SFRP5, SHANK3, SIGLEC9, SIK1, SLC1A3, SLC25A36, SLC2A5, SLC44A1, SLCO2B1, SMC3, SMIM3, SOCS3, SPRY2, SPTSSA, SRF, SRGN, SRP14, SRSF5, ST18, ST6GALNAC5, STAT3, STIP1, STMN2, STS, SUSD3, TCEAL4, TEKT1, TENM2, TFDP1, THRAP3, TIGD4, TLE3, TLR7, TMEM121, TMPRSS13, TMT1A, TNFAIP2, TP53BP2, TP53INP2, TRAPPC2, TTR, UBA1, UQCRH, USP32, VDAC2, VWF, WBP2, XPO4, ZDHHC18, ZFAND5, ZFP36, ZFP36L1, ZFP36L2, ZNF281, ZNF331, ZNF414, ZNF444
Column: Supplemental_Table_S13.xlsx-Supplemental_Table_S13-Unnamed_7

Paper: PMC12401056 (part 3 of 3)
